Paper: PMC9880184
Gene lists read by software from the paper's tables and supplementary files (Rummagene). Names were converted to human gene symbols, whatever the organism studied; row order is not kept.

Column: Table1.DOCX-0-Immune_Checkpoint
Caption: Click here for additional data file
Genes (7): CD96, CD48, CTLA4, CD226, LAG3, TIGIT, CD274
